Paper: PMC11878925
Source: Rummagene, which extracts columns of genes from supplementary tables. Genes are given as human symbols even where the study used another organism, and not in the table's order.

Column: pone.0317115.s003.csv--Unnamed_0
Genes (200): NHERF2, CD19, C1QA, ERVFRD-1, RPS21, CD7, GNG11, THEMIS, IGFBP2, ACTA2, ESAM, SPARC, SERPINF1, RNASE1, CMTM6, LOC102724971, ADIPOQ, EGFL7, WFDC2, CEACAM3, CYSTM1, TLDC2, CST3, CEACAM4, FCRL3, IL32, CCR4, TNFRSF12A, VPREB3, AEBP1, FBLN1, CAPG, GRN, MT2A, NBL1, ENO1, CLC, ENPP3, SOCS3, CEBPD, FLT3LG, ARG1, LUM, TM4SF1, SLC19A3, PERP, CIDEC, RGS13, CLDN3, HPGD, CD79B, IFI27, KLK11, PRKCQ, CD3G, CTSL, TC2N, DSTN, FCER2, MYH11, TACSTD2, GYG2, SPOCK2, CTHRC1, S100A12, ID1, PLN, NPDC1, SIGLEC6, RARRES2, MMP25, MFGE8, BCAM, LTC4S, PCOLCE, CTSD, CD28, CRISP3, SLC18A2, COL6A1, NKG7, ECSCR, CLDN7, CMA1, CD14, S100A8, MMP2, VWA5A, C1QC, HDC, FCRL1, ADIRF, CAVIN2, SOS2, ANXA1, THBD, EMCN, GLYAT, CCL3, AOC3, CLDN5, HAS1, TUBB4B, MS4A6A, FCER1G, MS4A1, COL1A1, CTSG, CTSZ, SPINT2, CLU, CALB2, SOD3, CD24, TAGLN, CTSB, MRGPRX2, A2M, PGLYRP1, ADH1B, FN1, COL6A2, CLDN15, TPM2, PSAP, TYMP, FOLR1, DCN, RAMP2, COL1A2, FTL, LEPROTL1, RGL4, SERPINH1, TPSD1, PRDX5, PLIN1, C11orf96, GADD45B, FCRLA, LPL, CLEC14A, KRT7, MUC1, LOC102723407, MIF, HPGDS, TNFRSF10C, CD68, UBASH3A, SVOPL, MYL9, LIPE, THRSP, BGN, IL33R, IL1B, KLF2, HLA-E, CCL4, NCOR2, ITK, DPT, EMP1, CD2, RARRES1, CD3E, MT1E, GPD1, ALOX5AP, COL3A1, SFRP4, CD83, VWF, SLFN12L, NPC2, C1QB, TINAGL1, S100A1, KIT, CLDN4, LY6E, GCSAML, COL6A3, MS4A2, GSTP1, SBSPON, CCDC80, STOM, CIDEA, ELF3, EPCAM, CCDC85B, KLF5, SPARCL1, UPK3B, GADD45A, GCA, TRAT1, CALD1

Column: pone.0317115.s004.csv--gene
Genes (419): MYD88, ITGB1BP1, OXSR1, ZNF513, SLC1A4, LRATD1, KDM3A, GOLGA4, KRCC1, CMTM6, TSLIG3A, CLIC3, INO80B, ODC1, FOSL2, TRAK1, DNAJC4, ARRDC1, GTF3C2, SOS1, C2orf68, YWHAQ, TRAPPC12, PCGF1, ABCA2, SOCS5, CCNL2, AURKAIP1, AGPAT2, EML4, RNF144A, DYNC2LI1, RAB10, ATOH8, CDC42EP3, TCF7L1, GGCX, GLB1, GCFC2, QSOX2, NOTCH1, UBXN2A, BAD, EPCAM, SS18L2, MXRA8, SPRED2, FAM110C, USP34, FBXW5, PRDX5, VAMP5, HES4, VILL, ISG15, MAN1B1, CLASP2, MDH1, RNF208, CMTM8, WDR43, MRPL35, MRPL41, ADI1, PNO1, SERTAD2, ACTG2, TRMT112, RHOQ, MTHFD2, CALM2, PRKD3, TRAF2, VEGFB, CCDC187, PREB, CMC1, PAPOLG, ACYP2, RDH14, SLC30A6, PPP4R3B, TUBB4B, ACAP3, SLC66A3, TPRKB, PLCB3, MSH2, CRIPT, GFPT1, TTC32, INPP5E, HNRNPLL, ANKRD65, CPTP, CRTAP, SRD5A2, CCT4, SAMD11, CYP1B1, SLC35F6, MCEE, PPP3R1, UBE2J2, ZMYND19, IFT172, TRMT61B, NUDT22, UBAC1, TTLL10, STIP1, SNX17, SLC4A1AP, PPP1R14B, TMEM214, OSBPL10, NCOA1, RPSA, ACTR2, AZI2, TRPT1, RPS6KA4, CMTM7, STAMBP, PUM2, RBMS3, DLEC1, POLR1A, BIRC6, ATL2, ELMOD3, SMC6, FAHD2A, SH3YL1, MAL, SRSF7, ADAM17, GALM, EIF2AK3, LRRTM1, CSRNP1, SCNN1D, TMEM150A, ATAD3A, SUPT7L, HEATR5B, DNMT3A, RPIA, TMEM250, ERLEC1, RTN4, MACROD1, EXOC6B, STT3B, ADCY3, FBXL2, MTIF2, HAAO, HADHB, ALMS1, MRPL53, NOXA1, NRBP1, POLE4, SLC8A1, VWA1, TOP2B, COX7A2L, ACAA1, COMMD1, DEMA1, KCMF1, CAMSAP1, RNF103, NOL10, EHMT1, TMSB10, TIA1, FOXN2, MIB2, SMYD5, TMEM203, PTCD3, AUP1, RAB1A, GMCL1, BOLA3, PNPT1, DCTN1, DPP7, DGUOK, ESRRA, CEBPZOS, EFEMP1, DOK1, SLC4A7, TEKT4, MEIS1, ZNF638, MTA3, PDCD6IP, UGP2, LCLAT1, CNRIP1, SPR, REL, TOGARAM2, TRANK1, EIF2B4, PREPL, NAGK, LCN12, PEX13, NBAS, TTC27, INTS11, ASAP2, UBE2E1, PAIP2B, PXDN, SPTBN1, STRN, HTRA2, CTNNB1, SUCLG1, C1orf159, TP53I3, EGFL7, EIF2AK2, NFU1, TMEM18, FEZ2, TOR4A, HK2, PLEKHH2, TCF23, THADA, RNF181, PDIA6, MRPL33, DIPK1B, ANXA4, EMILIN1, MAMDC4, MSH6, NOC2L, TEX261, PELI1, TTC21A, FANCL, KIDINS220, CEBPZ, DVL1, CRIM1, LRPPRC, ASXL2, NSMF, NELFB, EXD3, YIPF4, WDR35, PTGDS, MRPL19, MYCN, FAM228B, OST4, RABL6, AGBL5, RPL14, AFTPH, ZNF514, CFAP36, LPIN1, RAB11FIP5, NR1D2, ATP6V1B1, SEC22C, MORN2, ACP1, FBXO11, COX8A, CTDSPL, RETSAT, MRPL20, RMND5A, DRC1, B3GNT2, DDX1, EPM2AIP1, MAPRE3, GPSM1, DPY30, USP39, CPSF3, ATRAID, LTBP1, ANTXR1, PPM1B, GEMIN6, PAXX, STON1, CCDC88A, DNAH6, HS1BP3, OTUB1, GPN1, SDF4, ID2, ZFP36L2, NKTR, CNOT10, PPP1CB, SF3B6, IAH1, SSU72, PPP1R21, TGOLN2, ZNF512, PKDCC, RPS27A, C2orf81, LRRFIP2, TIMCC, LGALSL, HPCAL1, CEP68, NPDC1, B3GALT6, ST3GAL5, DUSP11, CAD, REEP1, WDR48, PPM1G, SNRPG, MOB1A, PCBP1, IMMT, CLIP4, MOGS, MAT2A, SNAPC4, ACVR2B, LBH, KRTCAP3, TRIB2, ETAA1, SLC25A38, PMPCA, CCT7, EIF1B, SLC5A6, CHMP3, GORASP1, PLCD1, UBP1, KIF3C, PCYOX1, SEC16A, PTRHD1, FKBP2, SSNA1, SNRNP27, EPAS1, ATAD3B, C1D, MRPS5, DHX57, NACC2, THNSL2, MPV17, EHBP1, CAPG, SELENOI, BCL11A, UBE2E2, RPL15, TMEM141, PSME4, RPS7, TTC31, GPR137, MAP4K3, VAMP8, MLH1, AAK1, E2F6, MBOAT2, TPRN, BABAM2, NGLY1, PIGF, DYNC1LI1, XPO1, PNPLA7, HADHA, RTKN, SPAST, AGRN, LAPTM4A, MCFD2, MPHOSPH10, EDF1, GPD1L, RHOB, TTC7A, TET3, KLF11, WDR54, ROCK2, TMEM178A, PHPT1, TGFBR2, SOX11, VPS54, YPEL5, EIPR1, DPH7, ITSN2
